Paper: PMC6360804
Gene lists read by software from the paper's tables and supplementary files (Rummagene). Names were converted to human gene symbols, whatever the organism studied; row order is not kept.

Column: mmc3.xlsx-SupplementaryTab-Nox5_Hek_Matri-Unnamed_3
Caption: Supplementary material
Genes (1342): AARS1, AARS2, ABCB10, ABCE1, ABCF2, ABCF3, ABHD11, ABHD12, ABLIM1, ACACA, ACAD9, ACADVL, ACAT1, ACIN1, ACLY, ACO1, ACO2, ACOT1, ACOT9, ACP1, ACP6, ACTN1, ACTN4, ADAM15, ADAM17, ADAMTS1, ADAR, ADCY9, ADH5, ADPGK, ADSL, AFDN, AFG3L2, AGK, AGPS, AGRN, AHCY, AHNAK, AHSA1, AIMP1, AIP, AK1, AK2, AKAP1, AKAP12, AKR1B1, AKR7A2, ALAD, ALCAM, ALDH16A1, ALDH18A1, ALDH2, ALDH7A1, ALDH9A1, ALDOA, ALG1, AMPD2, ANKHD1, ANKLE2, ANLN, ANXA1, ANXA11, ANXA4, ANXA5, ANXA6, ANXA7, AP2B1, AP3D1, AP3S1, APEX1, APMAP, APOD, APRT, ARCN1, ARFGAP2, ARHGDIA, ARID2, ARIH1, ARL3, ARL6IP5, ARPC1A, ARPC1B, ARPC5, ARSA, ASCC2, ASNS, ASPH, ASS1, ATG3, ATIC, ATP13A1, ATP1A1, ATP1A2, ATP1B1, ATP1B3, ATP2A2, ATP5F1A, ATP5F1B, ATP5MF-PTCD1, ATP6AP1, ATP6V1A, ATXN10, ATXN2, ATXN2L, B3GAT3, BAG6, BCAP31, BCLAF1, BCOR, BKGD, BMS1, BOLA2, BOP1, BPNT2, BRD2, BRD3, BRD4, BSG, BUB3, BYSL, C1QBP, C6orf89, CA2, CACNA1A, CACNA2D1, CACYBP, CAD, CALR, CALU, CAMSAP1, CAND1, CANX, CAP1, CAPN1, CAPN2, CAPZA1, CAPZB, CARS1, CASK, CASP3, CAST, CBX3, CCAR2, CCDC124, CCDC47, CCN1, CCS, CCT2, CCT3, CCT4, CCT5, CCT6A, CCT7, CCT8, CD2AP, CD2BP2, CD44, CDC20, CDC34, CDC37, CDC5L, CDC73, CDH11, CDH13, CDH2, CDK2, CDK6, CDK7, CDS2, CENPF, CEP131, CEP85, CFL1, CFL2, CHAF1B, CHAMP1, CHCHD3, CHCHD6, CHID1, CHMP1A, CHMP4B, CHORDC1, CHST14, CHST8, CIAO2A, CIAPIN1, CIP2A, CKAP4, CKAP5, CKB, CLCC1, CLIC1, CLIC4, CLIP1, CLPB, CLPTM1, CLTC, CLU, CMC1, CMPK1, CNOT12, CNP, CNPY2, COA7, COG1, COL12A1, COL18A1, COL1A2, COL5A1, COL6A1, COLGALT1, COPA, COPB2, COPG1, COPS4, COPS6, CORO1A, CORO1C, COTL1, COX19, COX20, COX4I1, COX5A, COX5B, COX6B1, COX6C, COX7A2, CPD, CPE, CPNE1, CPOX, CPPED1, CPSF3, CPVL, CRABP2, CREBBP, CREBL2, CREBRF, CRKL, CRNKL1, CRTAP, CSDE1, CSE1L, CSNK2A2, CSPG4, CSTB, CSTF2, CTNNBL1, CTNND1, CTPS1, CTSD, CTSZ, CTTN, CUL1, CUX1, CXADR, CXXC1, CYB5D2, CYBRD1, CYCS, DAGLB, DARS1, DARS2, DBN1, DCD, DCK, DCTN2, DCTN4, DCXR, DDAH1, DDB1, DDI2, DDX1, DDX10, DDX17, DDX21, DDX23, DDX27, DDX3X, DDX42, DDX46, DDX47, DDX5, DDX52, DDX56, DEK, DENR, DFFA, DHCR7, DHPS, DHRS2, DHX15, DHX30, DHX36, DHX9, DIAPH1, DIDO1, DIMT1, DKC1, DLD, DNAJA1, DNAJA2, DNAJA3, DNAJB1, DNAJB12, DNAJB13, DNAJC10, DNAJC3, DNAJC7, DNASE2, DNM1L, DNMT1, DPF2, DPYSL2, DPYSL3, DPYSL5, DRG1, DSP, DUSP12, DYNC1H1, DYNC1I2, DYNC1LI1, EBNA1BP2, ECE1, EDF1, EEA1, EEF1B2, EEF1D, EEF1G, EEF2, EFTUD2, EGFR, EHMT1, EIF2A, EIF2AK2, EIF2B3, EIF2S2, EIF3A, EIF3D, EIF3E, EIF3F, EIF3G, EIF3I, EIF3J, EIF3L, EIF4A3, EIF4G1, EIF4G3, EIF5, EIF5B, EIF6, ELAVL1, ELOB, ELOVL7, ELP1, EMC10, EMC8, EMG1, ENDOD1, ENGASE, ENO1, EPB41, EPB41L2, EPB41L3, EPHA2, EPM2AIP1, EPPK1, EPRS1, ERAL1, ERC1, ERGIC1, ERLEC1, ERLIN1, ERMP1, ERO1A, ERP44, ESD, ESYT1, ETFA, ETFB, EWSR1, EXOC4, EXOSC10, EXOSC2, EXOSC4, EXOSC9, EXT2, EZR, F10, F11R, FABP5, FAM20B, FAM234A, FAM3A, FAM3C, FARSB, FASN, FAT1, FAU, FBL, FCF1, FDXR, FEN1, FHL3, FKBP10, FKBP4, FKBP5, FKBP8, FKBP9, FLII, FLNA, FLNB, FLNC, FLOT1, FLOT2, FLYWCH2, FMOD, FN1, FN3KRP, FNBP1, FOXK2, FOXP4, FSCN1, FSD1, FTH1, FTSJ3, FUBP1, FUBP3, FUCA1, G3BP1, G3BP2, GALM, GALNT1, GALNT10, GALNT7, GANAB, GAPDH, GART, GATAD2A, GATD1, GBE1, GCN1, GET3, GFM1, GGCT, GLA, GLG1, GLO1, GLOD4, GLRX3, GLS, GLUL, GM2A, GMPS, GNG5, GNL1, GNL3, GNS, GOLGB1, GOLM1, GOT1, GOT2, GP2, GPC3, GPC4, GPCPD1, GPI, GPSM1, GRB2, GRHPR, GRPEL1, GRSF1, GSK3B, GSS, GSTO1, GTF2B, GTF2F2, GTF3C2, GTPBP1, GTPBP4, GYS1, H1-0, H1-10, H3-7, H4C1, HADHA, HADHB, HDGF, HDGFL2, HDHD5, HDLBP, HEATR1, HEBP1, HELLS, HEXB, HEXIM1, HGH1, HGS, HIBCH, HK1, HLA-B, HMOX2, HNRNPA0, HNRNPA1, HNRNPA2B1, HNRNPA3, HNRNPC, HNRNPD, HNRNPDL, HNRNPH3, HNRNPK, HNRNPL, HNRNPM, HNRNPR, HNRNPU, HNRNPUL1, HSD17B4, HSDL2, HSP90AA1, HSP90B1, HSPA1A, HSPA4, HSPA4L, HSPA5, HSPA8, HSPA9, HSPB1, HSPD1, HSPE1, HSPG2, HSPH1, HTATSF1, HTRA1, HUWE1, HYOU1, IARS1, IDH1, IDH2, IDH3A, IGF2BP1, IGF2BP2, IGF2R, IGHMBP2, IGSF8, ILF3, IMMT, IMPDH2, INPPL1, IQGAP1, IRF2BP2, IRF2BPL, IRGQ, IRS2, ISOC2, ITGAV, ITGB1, ITPA, IVD, JAM3, KARS1, KCMF1, KDM3B, KHDRBS1, KHSRP, KIAA2013, KIF11, KIF27, KIF5B, KIFBP, KLC2, KLC4, KPNA1, KPNB1, KRI1, KRT18, KRT6B, KTN1, LAMA5, LAMB1, LAMB2, LAMC1, LAMP1, LAMP2, LAMTOR4, LAP3, LARS1, LASP1, LBR, LCLAT1, LDHA, LDHB, LEMD2, LEMD3, LETM1, LGALS3BP, LIG3, LIMK2, LLGL1, LMAN1, LMAN2, LMNA, LMNB1, LMNB2, LRBA, LRP1, LRPPRC, LRRC41, LRRC47, LRRC59, LRRC8A, LSM6, LSR, LTA4H, LTV1, LUC7L, LUC7L2, LUZP1, LYRM7, M6PR, MACF1, MACROD1, MACROH2A1, MACROH2A2, MAD1L1, MAGOHB, MANF, MAP1A, MAP4, MAP4K3, MAPRE1, MAT2A, MAT2B, MATR3, MAZ, MCAM, MCM2, MCM3, MCM4, MCM5, MCM6, MCM7, MCU, MDC1, MDH1, MDH2, MELTF, MFGE8, MIA3, MICA, MKI67, MMAB, MMS19, MND1, MOV10, MPRIP, MPST, MRE11, MRI1, MRPL18, MRPL21, MRPL38, MRPL4, MRPS17, MRPS28, MRPS30, MRPS5, MRTO4, MSH2, MSH3, MSH6, MSN, MT-CO2, MTHFD1, MTHFD1L, MTUS1, MVD, MYBBP1A, MYDGF, MYG1, MYH1, MYH10, MYH14, MYH9, MYL1, MYO5A, MYOD1, NAA15, NAA50, NACA, NANS, NARS1, NASP, NAT10, NCAPH, NCDN, NCLN, NCOA5, NCSTN, NDRG3, NDUFB11, NDUFB8, NDUFS1, NDUFS7, NDUFS8, NECTIN2, NELFB, NEMF, NEMP1, NEO1, NF2, NFS1, NHERF2, NHLRC2, NID1, NIPSNAP2, NME1, NNT, NOB1, NOC2L, NOL10, NOLC1, NONO, NOP10, NOP2, NOP56, NOP58, NOTCH1, NOX5, NPEPPS, NPM1, NPM3, NSF, NSFL1C, NSUN2, NT5C2, NT5DC1, NT5DC2, NUCLEOLIN, NUDC, NUDT19, NUMA1, NUP133, NUP153, NUP205, NUP210, NUP50, NUP93, NUP98, OAT, OCIAD1, OCIAD2, OGDH, OGN, OGT, OLA1, OPA1, OSBPL3, OSBPL9, OXCT1, P3H1, P3H2, P3H3, P3H4, P4HA1, P4HA2, P4HB, PA2G4, PABPC4, PACSIN2, PAF1, PAICS, PALLD, PARK7, PARP1, PAXX, PBK, PC, PCBD1, PCBP1, PCCA, PCDH7, PCF11, PCK2, PCM1, PCMT1, PCNA, PCNP, PCYOX1, PDCD11, PDCD4, PDCD6IP, PDCL, PDHX, PDIA3, PDIA4, PDIA5, PDIA6, PDLIM1, PDLIM5, PDLIM7, PDS5A, PDS5B, PDXDC1, PEBP1, PELO, PELP1, PES1, PFAS, PFDN2, PFKL, PFKM, PFKP, PFN1, PFN2, PGAM5, PGD, PGK1, PGLS, PGM1, PGM2, PGP, PGRMC2, PHB1, PHB2, PHF5A, PHF6, PHGDH, PHPT1, PIBF1, PICALM, PIN4, PITPNA, PITPNB, PITRM1, PKM, PKN1, PLAA, PLEC, PLIN3, PLOD1, PLOD3, PLS1, PLS3, PLXNB2, PM20D2, PML, PMPCA, PMPCB, PNPLA2, PNPT1, POGLUT1, POGLUT2, POGLUT3, POLA1, POLD1, POLD2, POLE4, POLR1C, POLR2B, POLR3A, PPA1, PPAT, PPIA, PPIB, PPIH, PPIL4, PPM1A, PPM1B, PPM1F, PPM1G, PPP1CC, PPP1R12A, PPP1R7, PPP1R8, PPP2R1A, PPP2R2A, PPP4R1, PPP5C, PPP6C, PRAF2, PRCP, PRDX1, PRDX2, PRDX3, PRDX4, PRDX5, PRDX6, PRIM2, PRKAA1, PRKAR2A, PRKCSH, PRKDC, PRKRA, PRMT3, PRMT5, PROX1, PRPF19, PRPF3, PRPF4, PRPF6, PRPF8, PRPSAP2, PRRC2C, PSAT1, PSD, PSMA1, PSMA2, PSMA4, PSMA7, PSMB1, PSMB4, PSMB5, PSMB6, PSMB7, PSMC1, PSMC2, PSMC3, PSMC6, PSMD1, PSMD11, PSMD12, PSMD2, PSMD3, PSMD6, PSME3, PSME4, PSMG1, PSPC1, PTBP1, PTBP3, PTDSS1, PTDSS2, PTGFRN, PTK7, PTPN11, PTRH2, PUF60, PVR, PXDN, PYCR3, PYGB, PYGL, QKI, QTRT2, RAB10, RAB14, RAB35, RAB7A, RACGAP1, RACK1, RAD50, RAE1, RALY, RAN, RANBP1, RANBP10, RANBP2, RANGAP1, RARS1, RBM10, RBM14, RBM22, RBM25, RBM26, RBM28, RBM3, RBM39, RCC1, RCC2, RCN1, RDH13, RDX, RECQL, RELA, REXO2, RFC2, RFC4, RFT1, RMDN3, RNASEH2A, RNASET2, RNF114, RNF138, RNF181, RNF2, RNF214, RNF40, RNPEP, RO60, ROCK1, ROCK2, RPA3, RPL10, RPL10A, RPL11, RPL12, RPL13, RPL15, RPL17, RPL19, RPL22, RPL23A, RPL27, RPL27A, RPL28, RPL29, RPL3, RPL31, RPL34, RPL35, RPL35A, RPL38, RPL4, RPL5, RPL6, RPL7, RPL7A, RPL8, RPL9, RPN1, RPN2, RPP30, RPRD1B, RPS11, RPS12, RPS14, RPS15, RPS15A, RPS16, RPS18, RPS19, RPS2, RPS20, RPS21, RPS23, RPS25, RPS27L, RPS28, RPS3, RPS3A, RPS4X, RPS5, RPS6, RPS7, RPS8, RPS9, RRBP1, RRP15, RRP1B, RRP8, RRP9, RSF1, RSL1D1, RTCB, RUVBL1, RUVBL2, SAE1, SARNP, SART1, SART3, SCAF11, SCAMP3, SCARB2, SCARF2, SCD5, SCO1, SCO2, SCRIB, SCYL2, SDHA, SDHB, SDSL, SEC11A, SEC13, SEC16A, SEC22A, SEC31A, SEC61B, SEC62, SEL1L, SELENOK, SELENOM, SELENOS, SEPHS1, SEPHS2, SERBP1, SERPINH1, SF1, SF3A1, SF3A3, SF3B1, SF3B2, SF3B3, SFPQ, SFXN1, SGF29, SGTA, SH3BGRL3, SH3GLB1, SHMT2, SIPA1, SLC12A2, SLC12A9, SLC25A3, SLC2A1, SLC35F6, SLC39A10, SLC3A2, SLC4A1AP, SLC7A5, SLFN11, SLIRP, SLIT2, SLK, SMC1A, SMC2, SMC3, SMC4, SMS, SMU1, SND1, SNRNP200, SNRNP70, SNRPD1, SNRPD2, SNRPD3, SNX2, SNX27, SNX3, SNX4, SNX6, SOD1, SORD, SP3, SPARC, SPART, SPCS2, SPCS3, SPON1, SPTAN1, SPTBN1, SPTBN2, SRM, SRP68, SRRM2, SRRT, SRSF1, SRSF6, SRSF7, SRSF9, SSB, SSR4, STAU1, STIM1, STIP1, STK4, STRAP, STRN, STUB1, STX1A, STXBP3, SUB1, SUCLA2, SUCLG2, SUGT1, SUMO1, SUMO2, SUN2, SUPT16H, SUPT6H, SURF6, SV2A, SWAP70, SYNE2, TAGLN2, TALDO1, TARS1, TARS2, TBCA, TBCB, TBCD, TBCE, TBL3, TCEA1, TCERG1, TCOF1, TCP1, TES, TFRC, THOC5, THOC6, THUMPD3, TIGAR, TIMCC, TIMM10, TIMM50, TJP1, TKT, TLN1, TM9SF4, TMED10, TMED4, TMED9, TMEM126A, TMEM201, TMEM230, TMEM237, TMEM258, TMEM9, TMPO, TMX1, TNFRSF10A, TNS3, TOMM34, TOP1, TOR1A, TOR1AIP2, TOR1B, TP53, TP53BP1, TPI1, TPM3, TPM4, TPP1, TPP2, TPR, TPST1, TPT1, TPX2, TRA2B, TRAF6, TRAFD1, TRAP1, TRIM25, TRIM26, TRIM28, TRIP13, TTC13, TTC28, TTC4, TTLL12, TTN, TTR, TUBGCP6, TUFM, TWF1, TWSG1, TXLNA, TXNDC12, TXNDC17, TXNDC5, TYMS, U2SURP, UBA1, UBA2, UBA3, UBA6, UBAC2, UBAP2, UBAP2L, UBE2C, UBE2D3, UBE2I, UBE2K, UBE2L3, UBE2M, UBE2S, UBE2T, UBE2V1, UBE2V2, UBE2Z, UBL5, UBR7, UBTF, UBXN7, UCHL1, UCHL5, UGDH, UGGT1, UHRF1, UNC45A, UPF1, UQCRC1, UQCRC2, UROD, USO1, USP5, USP7, UTP18, UTP3, VAPA, VARS1, VCAM1, VCL, VCP, VDAC2, VIM, VPS35, WARS1, WASF2, WASHC4, WDHD1, WDR1, WDR18, WDR3, WDR36, WDR5, WDR6, WDR70, WFS1, WIZ, WRNIP1, XPOT, XRCC5, XRCC6, XRN1, YARS1, YEATS4, YWHAB, YWHAE, YWHAG, YWHAH, YWHAZ, ZC2HC1A, ZC3H11A, ZC3H14, ZC3H15, ZC3H7A, ZCCHC9, ZFAND1, ZFP36L2, ZFP91, ZFR, ZFYVE27, ZMYND11, ZNF207, ZNF326, ZNF546, ZNF768, ZNRD2, ZSCAN18, ZYX
